Gene lists read by software from the paper's tables and supplementary files (Rummagene). Names were converted to human gene symbols, whatever the organism studied; row order is not kept.

Genes (6): CCNE1, CCN2, GAPDH, MAST3, YAP1, CCN1
Column: 13058_2025_Article_2028.nxml-Table_1-Primer_sequences_5_3

Paper: PMC12044935
